Paper: PMC9615025
Source: Rummagene, which extracts columns of genes from supplementary tables. Genes are given as human symbols even where the study used another organism, and not in the table's order.

Column: crc-22-0314-s02.xlsx-Table_S2_Target_genes-Table_S2_Duplex_Sequencing_gene_targets; crc-22-0314-s02.xlsx-Table_S4_Mutation_frequencies-Unnamed_1; crc-22-0314-s02.xlsx-Table_S5_Hotspot_codons-Table_S5_Codons_most_frequently_mutated_in_ovarian_cancers; crc-22-0314-s02.xlsx-Table_S6_List_of_mutations-Unnamed_1
Caption: as described previously (10, 12). The clinicopathological characteristics of the patients are included in **Supplementary Table S1**  Table S1. Clinical patient informationTable S2. Duplex Sequencing gene targetsTable S3. Custom probes for hotspotsTable S4. Mutation Frequency and Mutation Burden by patient and geneTable S5. Codons most frequently mutated in ovarian cancersTable S6. List of coding mutations by patient and gene  Click here for additional data file
Genes (9): ARID1A, BRAF, CDKN2A, CTNNB1, KRAS, PIK3CA, PPP2R1A, PTEN, TP53
